Paper: PMC7935557
Gene lists read by software from the paper's tables and supplementary files (Rummagene). Names were converted to human gene symbols, whatever the organism studied; row order is not kept.

Column: Table_2.xlsx-BLCA-pretty_label_b
Caption: Click here for additional data file
Genes (15): CD96, GPSM3, IPCEF1, ITGAL, KLRK1, MAP4K1, NLRC3, PREX1, PTPRCAP, PVRIG, RASAL3, TENT5C, TMIGD2, TPK1, ZNF831

Column: Table_2.xlsx-BRCA-pretty_label_a
Caption: Click here for additional data file
Genes (43): ABCD2, ACAP1, AIM2, AOAH, APOBEC3G, ARHGAP15, ARHGAP25, ARHGAP30, ARHGAP9, BCL11B, BIN2, BTLA, CARD11, CCL5, CCR2, CCR4, CCR5, CCR7, CD2, CD200R1, CD226, CD244, CD247, CD27, CD28, CD37, CD38, CD3D, CD3E, CD3G, CD4, CD40LG, CD48, CD5, CD52, CD53, CD6, CD69, CD7, CD8A, CD8B, CD96, JAML

Column: Table_2.xlsx-BRCA-pretty_label_b
Caption: Click here for additional data file
Genes (152): CD96, CIITA, CLIC2, CORO1A, CRTAM, CSF2RB, CST7, CTLA4, CTSW, CXCL9, CXCR3, CXCR5, CXCR6, CYTIP, DOCK2, DOK2, EOMES, EVI2B, FAM78A, FASLG, FCRL3, FCRL6, FGD2, FGL2, FOXP3, FYB1, GAB3, GBP4, GBP5, GFI1, GIMAP4, GIMAP5, GIMAP7, GNLY, GPR171, GPR174, GPR18, GRAP2, GZMA, GZMB, GZMH, GZMK, GZMM, HCLS1, HCST, HLA-DMB, HLA-DRA, ICOS, IDO1, IKZF1, IL10RA, IL12RB1, IL18RAP, IL21R, IL2RA, IL2RB, IL2RG, IL7R, INPP5D, IPCEF1, IRAG2, IRF4, IRF8, ITK, JAK3, KCNA3, KLHL6, KLRB1, KLRD1, KLRK1, LAMP3, LAT, LAX1, LCK, LCP2, LPXN, LTA, LY9, LYZ, MAP4K1, MEI1, MPEG1, MS4A1, NCKAP1L, NKG7, NLRC3, P2RY10, P2RY8, PARP15, PDCD1, PDCD1LG2, PIK3CD, PLA2G2D, PLAC8, PLEK, PRF1, PRKCB, PRKCQ, PSTPIP1, PTPN22, PTPN7, PTPRC, PTPRCAP, PYHIN1, RASAL3, RGS18, S1PR4, SAMD3, SAMSN1, SASH3, SCML4, SELL, SH2D1A, SIRPG, SIT1, SLA, SLA2, SLAMF1, SLAMF6, SLAMF7, SLFN12L, SNX20, SP140, SPIB, SPN, SPOCK2, SRGN, STAT4, TAGAP, TBC1D10C, TBX21, TESPA1, THEMIS, TIFAB, TIGIT, TLR8, TMC8, TNFRSF1B, TNFRSF8, TNFRSF9, TOX, TRAF3IP3, TRAT1, UBASH3A, WAS, WDFY4, XCL1, XCL2, ZAP70, ZBED2, ZNF683, ZNF831

Column: Table_2.xlsx-COAD_READ-pretty_label_a
Caption: Click here for additional data file
Genes (5): CCL5, CCR5, CD2, CD3G, CD96

Column: Table_2.xlsx-COAD_READ-pretty_label_b
Caption: Click here for additional data file
Genes (32): CD96, CXCL13, CXCR6, EVI2B, FYB1, GBP4, GBP5, GPR171, GZMA, GZMK, ICOS, IKZF1, IL2RB, ITK, KLRB1, KLRK1, NLRC3, PTPN22, PTPRC, PYHIN1, RASGRP1, SAMD9L, SAMSN1, SH2D1A, SIRPG, SLA2, SP140, STAT4, TARP, THEMIS, TIGIT, TRAF3IP3

Column: Table_2.xlsx-ESCA_STAD-pretty_label_a
Caption: Click here for additional data file
Genes (43): ABCD2, ABI3, ACAP1, ADAMDEC1, AOAH, APOL3, ARHGAP15, ARHGAP25, ARHGAP30, ARHGAP9, ARHGEF6, BIN2, BTK, BTLA, C16orf54, CCL5, CCR2, CCR4, CCR5, CD2, CD200R1, CD226, CD244, CD247, CD27, CD28, CD37, CD3D, CD3E, CD3G, CD4, CD40LG, CD48, CD5, CD52, CD53, CD6, CD69, CD84, CD8A, CD96, DCANP1, JAML

Column: Table_2.xlsx-ESCA_STAD-pretty_label_b
Caption: Click here for additional data file
Genes (140): ADA2, CD96, CORO1A, CRTAM, CST7, CTLA4, CXCL13, CXCL9, CXCR3, CXCR6, CYBB, CYTH4, CYTIP, DOCK10, DOCK2, DOCK8, DOK2, EOMES, EVI2A, EVI2B, FAM78A, FASLG, FCRL3, FCRL6, FOXP3, FYB1, GAB3, GBP4, GBP5, GIMAP4, GIMAP5, GIMAP6, GIMAP7, GNGT2, GPR171, GPR18, GPR65, GRAP2, GZMA, GZMH, GZMK, GZMM, HCLS1, HLA-DOA, ICOS, IKZF1, IKZF3, IL10RA, IL12RB1, IL16, IL18BP, IL18RAP, IL21R, IL2RB, IPCEF1, IRF4, ITGAL, ITK, JAK3, JAKMIP1, KCNA3, KLHL6, KLRB1, KLRK1, LAG3, LAX1, LCP1, LCP2, LILRB1, LPXN, LTA, LY9, MAP4K1, MPEG1, MS4A6A, MYO1F, MYO1G, NCKAP1L, NKG7, NLRC3, P2RY10, P2RY13, PARVG, PDCD1, PIK3CG, PIK3R5, PLA2G2D, PPP1R16B, PRF1, PRKCB, PSTPIP1, PTPN22, PTPN7, PTPRC, PTPRCAP, PYHIN1, RASAL3, RCSD1, RGS18, RHOH, SAMD3, SAMSN1, SASH3, SCIMP, SELPLG, SH2D1A, SIGLEC10, SIRPG, SIT1, SLA, SLA2, SLAMF1, SLAMF6, SLAMF7, SLFN12L, SNX20, SP140, SPN, ST8SIA4, STAT4, TAGAP, TBC1D10C, TBX21, TESPA1, TFEC, THEMIS, TIGIT, TIPE2, TLR7, TMEM156, TNFSF13B, TNFSF8, TRAF3IP3, TRAT1, UBASH3A, WAS, WIPF1, ZAP70, ZNF683, ZNF831

Column: Table_2.xlsx-GBM-pretty_label_a
Caption: Click here for additional data file
Genes (43): ABCC2, ACRBP, ACTL8, ADH4, ADTRP, AFP, AGMAT, AGR2, AMPD1, AQP3, ARHGEF5, ARMH4, ASGR2, ATAT1, B3GNT3, BAIAP2L1, BDKRB1, BIK, BLK, BSND, C4BPA, C4BPB, CALCR, CCR2, CD1A, CD1B, CD1C, CD1E, CD247, CD3D, CD3G, CD5, CD52, CD55, CD70, CD8B, CD96, CRYBG2, FDCSP, KDF1, PRR15L, RHEX, VRTN

Column: Table_2.xlsx-GBM-pretty_label_b
Caption: Click here for additional data file
Genes (147): ADGRA1, ADGRE1, CD96, CEACAM1, CEACAM6, CGA, CHST13, CLDN7, CLEC4D, CR1L, CSPG5, CTCFL, CTSG, CXCR3, CYP2S1, CYSLTR1, DERL3, DIO1, DPP6, DPPA2, ELAVL3, ELF3, EPHA1, EREG, ESR1, FGA, FGG, GALNT5, GATA3, GCNT3, GDF3, GFI1, GIPC2, GPAT3, GRAP2, GRB7, GRIA3, GTSF1, GZMM, HSH2D, ICAM4, IGF2BP1, IL15RA, IL2RG, IL7R, IRF4, KLK1, KLK10, KLRG2, KRT15, KRT6C, KRT7, KYNU, LAD1, LAIR2, LCK, LGALS2, LRG1, LRRC4B, LRRTM2, LTB, LY6K, LYPD3, MAGEA10, MAGEB2, MAT1A, MCTP2, MME, MOCOS, MS4A1, MS4A3, MSMB, MYL4, MYO1G, NLGN3, NLRP2, NLRP7, NOVA1, NR0B2, NTF3, NTRK3, ORM2, P2RY10, PAGE1, PDCD1, PGC, POU2AF1, POU2F3, PRAMEF8, PRODH2, PRSS21, PSD4, PTER, PTGER2, PTGFR, PTK6, PTPN22, PURG, PVRIG, RAB11FIP1, RAB25, RAC2, RBP5, RGL4, RHOH, SACK1H, SAMD3, SCGB3A2, SERPINA1, SERPINA11, SERPINA4, SERPINA6, SERPINA7, SERPINB2, SH2D1A, SH2D2A, SH2D3A, SIT1, SKAP1, SLAMF7, SLC16A5, SLC51A, SOAT2, SULT2A1, TBC1D10C, TCHH, TFAP2C, TMEM109, TMEM92, TMPRSS4, TNFAIP8, TNFRSF10A, TNFRSF17, TNFRSF18, TNFRSF8, TNNI2, TRAT1, TRIM9, TSGA10IP, UBASH3A, UTS2, VNN1, XCL1, XCL2, ZAP70, ZFP2, ZNF41

Column: Table_2.xlsx-HNSC-pretty_label_a
Caption: Click here for additional data file
Genes (39): ABCD2, ABI3, ACAP1, AKAP5, AKNA, APBB1IP, ARHGAP15, ARHGAP30, ARHGAP9, ARHGEF6, BATF, BIN2, BTK, BTLA, CCR5, CD2, CD200R1, CD226, CD247, CD27, CD28, CD37, CD3D, CD3E, CD3G, CD4, CD40LG, CD48, CD5, CD52, CD53, CD6, CD7, CD74, CD79B, CD8A, CD8B, CD96, JAML

Column: Table_2.xlsx-HNSC-pretty_label_b
Caption: Click here for additional data file
Genes (157): ADA2, CD96, CIITA, CORO1A, CRTAM, CST7, CTLA4, CTSS, CTSW, CXCR3, CXCR6, CYTIP, DOCK10, DOCK2, DOCK8, DOK2, EVI2B, FAM78A, FASLG, FCRL3, FERMT3, FGL2, FLT3, FMNL1, FOXP3, FUT7, GAB3, GBP4, GIMAP1, GIMAP4, GIMAP5, GIMAP6, GIMAP7, GMFG, GNGT2, GPR171, GPR174, GPR18, GPR65, GPRIN3, GPSM3, GRAP2, GZMA, GZMB, GZMH, GZMK, GZMM, HCST, HLA-DMA, HLA-DMB, HLA-DOA, HLA-DPA1, HLA-DPB1, HLA-DRA, ICOS, IGFLR1, IKZF1, IKZF3, IL10RA, IL12RB1, IL16, IL18RAP, IL21R, IL2RB, IL2RG, IL9R, INPP5D, IPCEF1, IRF4, IRF8, ITGAL, ITGB7, ITK, ITM2A, JAKMIP1, KLRB1, KLRD1, KLRK1, LAG3, LAT, LAX1, LCK, LCP2, LILRB1, LTA, LY9, MAP4K1, MPEG1, MYO1F, NCF4, NCKAP1L, NKG7, NLRC3, P2RY10, P2RY8, PARP15, PARVG, PDCD1, PIK3CG, PIK3R5, PLCB2, PPP1R16B, PREX1, PRF1, PRKCB, PTPN22, PTPN7, PTPRC, PTPRCAP, PVRIG, PYHIN1, RASAL3, RASSF2, RCSD1, RGL4, RHOH, SAMD3, SAMSN1, SASH3, SCIMP, SCML4, SELPLG, SH2D1A, SIGLEC10, SIGLEC8, SIRPG, SIT1, SKAP1, SLA, SLA2, SLAMF1, SLAMF6, SLFN12L, SNX20, SPIB, SPN, SPOCK2, TAGAP, TARP, TBC1D10C, TBX21, TESPA1, THEMIS, TIFAB, TIGIT, TLR7, TNFRSF1B, TRAF3IP3, TRAT1, UBASH3A, UBD, WAS, WDFY4, ZAP70, ZC3H12D, ZNF683, ZNF831

Column: Table_2.xlsx-KIRC-pretty_label_a
Caption: Click here for additional data file
Genes (45): ACAP1, AIM2, AKNA, APOBEC3D, APOBEC3G, APOBEC3H, APOL6, ARHGAP15, ARHGAP30, ARHGAP9, ASB2, BATF, BCL11B, BIN2, BTLA, CASP1, CCL4, CCL5, CCR2, CCR5, CD2, CD200R1, CD244, CD247, CD27, CD28, CD37, CD38, CD3D, CD3E, CD3G, CD4, CD40LG, CD48, CD5, CD52, CD53, CD6, CD69, CD7, CD72, CD74, CD8A, CD8B, CD96

Column: Table_2.xlsx-KIRC-pretty_label_b
Caption: Click here for additional data file
Genes (142): CALHM6, CARMIL2, CD96, CORO1A, CRLF3, CRTAM, CST7, CTLA4, CTSW, CXCL10, CXCL11, CXCL13, CXCL9, CXCR3, CXCR6, CYTH4, DEF6, DOCK2, DOK2, DTHD1, EMB, EOMES, EVI2A, EVI2B, FAM78A, FASLG, FCMR, FERMT3, FMNL1, FYB1, GBP2, GBP5, GFI1, GIMAP2, GMIP, GPR171, GPR174, GPR18, GPR65, GPSM3, GRAP2, GZMA, GZMK, HCLS1, HCST, HLA-DMA, HLA-DOB, HLA-DPA1, HLA-DPB1, HLA-DRA, ICOS, IFNG, IKZF1, IKZF3, IL10RA, IL12RB1, IL16, IL18BP, IL21R, IL2RB, IL2RG, IRF4, ITGAL, ITGB2, ITK, JAKMIP1, KLRK1, LAG3, LAPTM5, LAX1, LCK, LCP1, LCP2, LPXN, LSP1, LTA, LY9, MAP4K1, MYO1F, MYO1G, NCKAP1L, NELL2, NKG7, NLRC3, NOD2, P2RY10, PARVG, PCED1B, PDCD1, PLEK, PRF1, PSTPIP1, PTPN22, PTPN7, PTPRC, PTPRCAP, PVRIG, PYHIN1, RAC2, RASAL3, RASSF5, RHOH, RUNX3, SAMD3, SASH3, SCML4, SELPLG, SH2D1A, SH2D2A, SH3BP1, SIRPG, SIT1, SLA, SLA2, SLAMF1, SLAMF6, SLAMF7, SLAMF8, SLFN12L, SNX20, SP140, SPN, TAGAP, TBC1D10C, TESPA1, THEMIS, TIGIT, TMC8, TNFRSF9, TNFSF13B, TNIP3, TRAF3IP3, TRAT1, UBASH3A, VAV1, WAS, WIPF1, XCL1, XCL2, ZAP70, ZBP1, ZNF831

Column: Table_2.xlsx-LGG-pretty_label_a
Caption: Click here for additional data file
Genes (27): ACAP1, ALPK1, ANXA1, APOBEC3D, APOBEC3G, APOL1, B2M, C1R, C1RL, C1S, CARD16, CASP4, CASP8, CCL5, CCR2, CCR5, CD2, CD247, CD300LF, CD3E, CD48, CD52, CD6, CD7, CD74, CD96, MCUB

Column: Table_2.xlsx-LGG-pretty_label_b
Caption: Click here for additional data file
Genes (81): ANXA1, CALHM6, CD96, CFB, CFI, CHI3L2, CIITA, CISH, CLEC12A, CLEC7A, CST7, CSTA, CTSS, CTSW, CXCL10, CXCL9, CYTIP, DENND2D, DOK2, DPYD, EMILIN2, EMP3, EPSTI1, FCGR2B, FCGR2C, FGL2, GAPT, GBP5, GZMA, GZMK, HLA-B, HLA-DMA, HLA-DOA, HLA-DPA1, HLA-DPB1, HLA-DQA1, HLA-DRA, HLA-DRB1, HLA-F, IFI30, IL15, IL2RB, IL2RG, IL7R, ITGB7, ITK, KYNU, LCK, LILRB3, LSP1, LTB, LY96, LYZ, MSR1, MX2, MYL12A, MYO1G, NIBAN1, NKG7, OAS2, PARP9, PLBD1, PLSCR1, PRF1, PSMB9, PTGER4, RAC2, RUNX3, S100A11, S100A4, SERPINA1, SERPING1, SLAMF7, SP100, SQOR, STAT5A, TBC1D10C, TLR8, TNFAIP8, TYMP, ZAP70

Column: Table_2.xlsx-LIHC-pretty_label_a
Caption: Click here for additional data file
Genes (35): ACAP1, AIM2, ARHGAP25, ARHGAP30, ARHGAP9, ARHGDIB, ASB2, BCL11B, BIN2, BTLA, C16orf54, CARD11, CCL5, CCR2, CCR5, CD2, CD200R1, CD226, CD247, CD27, CD37, CD3E, CD3G, CD40LG, CD48, CD5, CD52, CD53, CD6, CD69, CD86, CD8A, CD8B, CD96, THEMIS2

Column: Table_2.xlsx-LIHC-pretty_label_b
Caption: Click here for additional data file
Genes (127): CALHM6, CARMIL2, CD96, CELF2, CLEC12A, CORO1A, COTL1, CRTAM, CSF2RB, CST7, CTSW, CXCR3, CXCR6, CYTIP, DAPP1, DEF6, DOCK2, DOK2, DUSP2, EMB, EOMES, EVI2A, EVI2B, FAM78A, FASLG, FERMT3, FGD2, FGL2, FYB1, GAB3, GBP5, GPR132, GPR171, GPR174, GPR18, GPR65, GPR68, GPSM3, GZMA, GZMK, HACD4, HCLS1, HLA-DPA1, ICOS, IKZF1, IL10RA, IL12RB1, IL16, IL21R, IL2RB, IL2RG, IL7R, INPP5D, IPCEF1, IRF4, ITK, KLHL6, KLRB1, KLRK1, LCK, LCP2, LILRB1, LTA, LY9, MAP4K1, MEI1, MYO1F, MYO1G, NCKAP1L, NFAM1, NLRC3, P2RY10, PARVG, PDCD1, PDCD1LG2, PIK3CD, PIK3R5, PLA2G2D, PLCB2, PRDM1, PRF1, PRKCB, PRKCQ, PSTPIP1, PTGER2, PTPN22, PTPN7, PTPRC, PTPRCAP, PYHIN1, RAC2, RASAL3, RASGRP1, RCSD1, RHOH, RUNX3, S1PR4, SAMD3, SAMSN1, SASH3, SELPLG, SH2D1A, SIRPG, SIT1, SLA, SLA2, SLAMF1, SLAMF6, SLAMF7, SLAMF8, SPN, SPOCK2, TAGAP, TBX21, TESPA1, THEMIS, TIGIT, TLR8, TMC8, TRAF3IP3, TRAT1, UBASH3A, VAV1, WIPF1, ZAP70, ZBP1, ZNF831

Column: Table_2.xlsx-LUAD-pretty_label_a
Caption: Click here for additional data file
Genes (45): ABCD2, ACAP1, AGAP2, AKNA, AOAH, APOBEC3G, APOL3, ARHGAP15, ARHGAP25, ARHGAP30, ARHGAP9, ARHGEF6, ASB2, BCL11B, BIN2, BTK, BTLA, BTN3A3, CAMK4, CCL19, CCL5, CCR2, CCR4, CCR5, CCR7, CD2, CD200R1, CD226, CD244, CD247, CD27, CD28, CD37, CD3D, CD3E, CD3G, CD40LG, CD48, CD5, CD53, CD6, CD69, CD8A, CD8B, CD96

Column: Table_2.xlsx-LUAD-pretty_label_b
Caption: Click here for additional data file
Genes (144): ADGRG5, CD96, CLEC10A, CORO1A, CRTAM, CSF2RB, CTLA4, CXCL13, CXCL9, CXCR3, CXCR6, CYTH4, CYTIP, DOCK10, DOCK2, EOMES, EVI2B, FAM78A, FASLG, FCMR, FCRL3, FCRL6, FGD3, FGL2, FLT3, FOXP3, FYB1, GAB3, GBP4, GBP5, GFI1, GIMAP1, GIMAP4, GIMAP5, GIMAP6, GIMAP7, GNG2, GPR171, GPR174, GPR18, GPR65, GRAP2, GZMA, GZMH, GZMK, ICOS, IKZF1, IKZF3, IL10RA, IL12RB1, IL16, IL18BP, IL18RAP, IL21R, IL2RB, IL2RG, IRAG2, IRF4, IRF8, ITGA4, ITGAL, ITGB7, ITK, KLHL6, KLRB1, KLRD1, KLRK1, LAT, LAX1, LCK, LCP2, LPXN, LTA, LY9, MAP4K1, MS4A1, NCF1, NCKAP1L, NCR3, NKG7, NLRC3, P2RY10, P2RY13, P2RY8, PDCD1, PIK3CG, PLA2G2D, PLEK, PPP1R16B, PRF1, PRKCB, PSTPIP1, PTPN7, PTPRC, PTPRCAP, PVRIG, PYHIN1, RASAL3, RCSD1, RHOH, RUNX3, SAMD3, SAMSN1, SASH3, SCIMP, SCML4, SELL, SELPLG, SH2D1A, SIRPG, SIT1, SLA, SLA2, SLAMF1, SLAMF6, SLAMF7, SLAMF8, SLFN12L, SNX20, SP140, SPIB, SPN, STAP1, STAT4, TAGAP, TBC1D10C, TBX21, TESPA1, TFEC, THEMIS, TIFAB, TIGIT, TLR10, TNFSF13B, TRAF1, TRAF3IP3, TRAT1, UBASH3A, WAS, WIPF1, XCL2, ZAP70, ZNF683, ZNF831

Column: Table_2.xlsx-LUSC-pretty_label_a
Caption: Click here for additional data file
Genes (45): ABCD2, ABI3, ACAP1, ADAMDEC1, APBB1IP, APOL3, ARHGAP15, ARHGAP9, ARHGDIB, ARHGEF6, BIN2, BTK, BTLA, C1QA, CCL4, CCL5, CCR2, CCR4, CCR5, CCR7, CD2, CD200R1, CD226, CD244, CD247, CD27, CD28, CD37, CD3D, CD3E, CD3G, CD4, CD40LG, CD48, CD5, CD52, CD53, CD6, CD69, CD7, CD72, CD74, CD86, CD8A, CD96

Column: Table_2.xlsx-LUSC-pretty_label_b
Caption: Click here for additional data file
Genes (149): CALHM6, CD96, CIITA, CORO1A, CRTAM, CSF2RB, CST7, CTLA4, CTSS, CTSW, CXCL10, CXCL9, CXCR3, CXCR6, CYBB, CYTIP, DOCK2, DOCK8, DOK2, EVI2B, FAM78A, FASLG, FCRL3, FCRL6, FERMT3, FGD2, FGL2, FOXP3, GBP4, GBP5, GIMAP2, GIMAP4, GIMAP5, GIMAP6, GIMAP7, GMFG, GNGT2, GPR171, GPR65, GRAP2, GZMA, GZMB, GZMH, GZMK, GZMM, HAVCR2, HCST, HLA-DMA, HLA-DMB, HLA-DOA, HLA-DPA1, HLA-DPB1, HLA-DRA, ICOS, IKZF1, IL10RA, IL12RB1, IL16, IL18BP, IL18RAP, IL21R, IL2RA, IL2RB, IL2RG, IRF8, ITGAL, ITGB7, ITK, JAKMIP1, KLRB1, KLRD1, KLRK1, LAG3, LCK, LCP2, LILRB1, LILRB2, LILRB4, LPXN, LY9, LYZ, MAP4K1, MPEG1, NCF1, NCKAP1L, NKG7, NLRC3, P2RY10, P2RY8, PARVG, PDCD1, PIK3CG, PLA2G2D, PLEK, PPP1R16B, PRF1, PRKCB, PTPN22, PTPN7, PTPRC, PTPRCAP, PVRIG, PYHIN1, RASAL3, RCSD1, RHOH, SAMD3, SAMSN1, SASH3, SCIMP, SCML4, SELL, SELPLG, SH2D1A, SIGLEC10, SIRPG, SIT1, SLA, SLA2, SLAMF1, SLAMF6, SLAMF7, SLAMF8, SLC7A7, SNX20, SP140, SPN, SPOCK2, TAGAP, TARP, TBC1D10C, TBX21, TESPA1, TFEC, TIGIT, TIPE2, TLR8, TNFRSF1B, TNFRSF9, TNFSF13B, TNFSF8, TRAF3IP3, TRAT1, UBASH3A, WAS, WIPF1, ZAP70, ZNF683, ZNF831

Column: Table_2.xlsx-OV-pretty_label_a
Caption: Click here for additional data file
Genes (40): ABI3, ADAP2, AIF1, AIM2, APBB1IP, APOBEC3H, APOC1, APOL3, ARHGAP15, ARHGAP30, ARHGAP9, ARHGDIB, BATF, BIN2, BTK, CASP1, CCL5, CCR1, CCR2, CCR5, CCR7, CD2, CD244, CD247, CD27, CD33, CD37, CD38, CD3D, CD3G, CD48, CD5, CD52, CD53, CD6, CD68, CD69, CD7, CD96, JAML

Column: Table_2.xlsx-OV-pretty_label_b
Caption: Click here for additional data file
Genes (148): CD96, CLIC2, CST7, CTLA4, CTSW, CXCL13, CXCL9, CXCR3, CXCR6, CYBB, CYTH4, CYTIP, DOCK2, DOCK8, DOK3, DRAM1, EBI3, EOMES, EVI2B, FAM78A, FASLG, FERMT3, FYB1, GAB3, GBP2, GBP4, GBP5, GFI1, GIMAP1, GIMAP5, GIMAP7, GMFG, GNLY, GPR171, GPR18, GPR68, GZMB, GZMH, GZMK, GZMM, HAVCR2, HLA-B, HLA-C, HLA-DPB1, HLA-E, ICOS, IFI30, IFNG, IKZF1, IL10RA, IL15RA, IL16, IL18BP, IL18RAP, IL21R, IL2RB, IL2RG, IL7R, IRF4, ITGAL, ITGAX, ITGB2, ITK, JAKMIP1, KLHDC7B, KLHL6, KLRB1, KLRC1, KLRC3, KLRK1, KYNU, LAG3, LAIR1, LAIR2, LAPTM5, LAT2, LAX1, LCK, LCP2, LILRA4, LILRB1, LILRB3, LPXN, LSP1, LY96, MLKL, MYO1F, NCF1, NCF2, NCKAP1L, NCR1, NKG7, NLRC3, NLRC5, P2RY10, PDCD1, PLEK, PRF1, PSMB9, PTPN22, PTPN7, PTPRC, PTPRCAP, PVRIG, PYHIN1, RAB37, RAC2, RCSD1, RGR, RHOH, S1PR4, SAMD3, SAMSN1, SASH3, SELPLG, SH2D1A, SH2D1B, SIRPG, SIT1, SLA, SLA2, SLAMF1, SLAMF7, SLC37A2, STAT4, STX11, TAGAP, TAP1, TBX21, TESPA1, TIGIT, TIPE2, TMEM156, TNFRSF17, TNFRSF9, TNFSF13B, TRAF3IP3, TRAT1, TRPV2, TYMP, UBASH3A, UBD, WDFY4, WIPF1, ZAP70, ZBTB32, ZNF683, ZNF831

Column: Table_2.xlsx-PRAD-pretty_label_a
Caption: Click here for additional data file
Genes (43): ACAP1, AOAH, APBB1IP, ARHGAP15, ARHGAP25, ARHGAP30, ARHGAP9, BCL11B, BIN2, BTK, CARD11, CASP1, CCL22, CCL5, CCR2, CCR4, CCR5, CCR6, CCR7, CD1E, CD2, CD200R1, CD226, CD244, CD247, CD27, CD37, CD3D, CD3E, CD3G, CD4, CD40LG, CD48, CD5, CD52, CD53, CD6, CD7, CD74, CD8A, CD96, DCANP1, JAML

Column: Table_2.xlsx-PRAD-pretty_label_b
Caption: Click here for additional data file
Genes (149): ADGRG5, CALHM6, CD96, CIITA, CLEC10A, CORO1A, CRTAM, CSF1R, CSF2RA, CSF2RB, CST7, CTSS, CXCR3, CXCR4, CXCR6, CYBB, CYTIP, DOCK10, DOCK2, DOK2, EBI3, EPSTI1, EVI2A, EVI2B, FCMR, FCRL3, FCRL6, FGD2, FGD3, FLT3, FYB1, GAB3, GBP1, GBP4, GBP5, GPR132, GPR171, GPR65, GPRIN3, GPSM3, GZMA, GZMH, GZMK, HCK, HCLS1, HLA-DOA, HLA-DPA1, HLA-DRA, ICOS, IKZF3, IL10RA, IL12RB1, IL16, IL21R, IL2RB, IL2RG, IL7R, INPP5D, IRF4, ITGA4, ITGAL, ITGB2, ITGB7, ITK, JAK3, KCNA3, KLHL6, KLRB1, KLRK1, LAPTM5, LAX1, LCK, LCP2, LILRB1, LSP1, LTB, LY75, LY9, MAP4K1, MPEG1, MYO1F, NCKAP1L, NKG7, NLRC3, P2RY10, PDCD1, PIK3CD, PLA2G2D, PLAC8, PLEK, POU2AF1, PRF1, PRKCQ, PTPN22, PTPN7, PTPRC, PYHIN1, RAC2, RASAL3, RASGRP1, RCSD1, RGS18, RUNX3, S1PR4, SAMD3, SAMD9L, SAMSN1, SASH3, SCIMP, SCML4, SELL, SELPLG, SERPINB9, SH2D2A, SIRPG, SIT1, SKAP1, SLA2, SLAMF1, SLAMF6, SLAMF7, SLAMF8, SLFN12L, SNX20, SP140, SPN, STAT4, SUSD3, TAGAP, TBC1D10C, TBX21, TESPA1, THEMIS, TIFAB, TIGIT, TLR10, TMC8, TNFRSF1B, TNFSF13B, TNFSF8, TRAF3IP3, TRAT1, UBASH3A, VAV1, WAS, WDFY4, WIPF1, ZAP70, ZNF831

Column: Table_2.xlsx-SKCM-pretty_label_a
Caption: Click here for additional data file
Genes (36): ACAP1, ADAMDEC1, AOAH, APBB1IP, APOL3, ARHGAP30, ARHGAP9, BCL11B, BCL2L14, BIN2, BLNK, BTLA, C16orf54, CARD11, CCDC69, CCL5, CCR2, CCR5, CD2, CD247, CD27, CD38, CD3D, CD3E, CD3G, CD48, CD5, CD53, CD6, CD69, CD7, CD72, CD8A, CD8B, CD96, DCANP1

Column: Table_2.xlsx-SKCM-pretty_label_b
Caption: Click here for additional data file
Genes (121): CALHM6, CARMIL2, CD96, CORO1A, CRTAM, CSF2RB, CXCL13, CXCR3, CXCR6, CYTIP, DAPP1, DOCK2, EVI2B, FASLG, FCRL3, FGD2, FGD3, FLT3, GATA3, GBP5, GIMAP4, GIMAP5, GIMAP6, GIMAP7, GNGT2, GPR171, GPR174, GZMA, GZMK, HCLS1, HLA-DOA, HSH2D, ICOS, IKZF1, IKZF3, IL10RA, IL21R, IL2RB, IL2RG, IL32, INPP5D, IPCEF1, IRAG2, IRF1, IRF8, ITGAL, ITK, JAKMIP1, KLRB1, KLRD1, KLRK1, LAX1, LCK, LCP1, LILRB1, LTA, LY75, LY9, MYO1G, NCF1, NCKAP1L, NCR3, NLRC3, P2RY10, P2RY13, P2RY8, PARVG, PCED1B, PDCD1, PLA2G2D, PLEK, PSD4, PSTPIP1, PTPN22, PTPN6, PTPN7, PTPRC, PTPRCAP, RASAL3, RASGRP1, RASSF5, RCSD1, RGL4, RHOH, S1PR4, SAMD3, SAMSN1, SASH3, SCIMP, SH2D1A, SIGLEC10, SIRPG, SIT1, SLA, SLA2, SLAMF6, SNX20, SP140, SPN, SPOCK2, STAT4, TAGAP, TBC1D10C, TBX21, TESPA1, THEMIS, TIFAB, TIGIT, TLR8, TMEM156, TNFRSF1B, TNFRSF9, TRAF3IP3, TRAT1, UBASH3A, VAV1, WDFY4, ZBED2, ZBP1, ZC3H12D, ZNF831

Column: Table_2.xlsx-STAD-pretty_label_a
Caption: Click here for additional data file
Genes (35): ABCD2, ACAP1, ANKRD44, AOAH, APOBEC3H, ARHGAP15, ARHGAP25, ARHGAP30, ARHGAP9, ARPP21, BIN2, BTK, BTLA, CCL5, CCR4, CCR5, CD2, CD200R1, CD226, CD244, CD247, CD27, CD38, CD3D, CD3E, CD3G, CD4, CD48, CD53, CD6, CD69, CD84, CD8A, CD96, JAML

Column: Table_2.xlsx-STAD-pretty_label_b
Caption: Click here for additional data file
Genes (113): ADA2, CD96, CLEC2D, CRTAM, CXCR6, CYTIP, DOCK10, DOCK2, DOCK8, DTHD1, EOMES, EVI2A, EVI2B, FASLG, FCRL6, FYB1, GAB3, GBP4, GBP5, GIMAP1-GIMAP5, GIMAP4, GNGT2, GPR171, GPR174, GPR18, GPR65, GRAP2, GZMA, GZMH, GZMK, GZMM, HCLS1, HLA-DOA, ICOS, IKZF1, IL10RA, IL12RB1, IL16, IL21R, IL2RB, IL9R, ITGAL, ITK, JAKMIP1, KCNA3, KLHL6, KLRB1, KLRC4, KLRK1, LAX1, LCP1, LCP2, LILRB1, LPXN, LTA, LY9, MAP4K1, MS4A6A, MYO1F, MYO1G, NCKAP1L, NKG7, NLRC3, P2RY10, PDCD1LG2, PLA2G2D, PRF1, PTPN22, PTPN7, PTPRC, PYHIN1, RAB33A, RASAL3, RHOH, SAMD3, SAMSN1, SASH3, SCIMP, SFMBT2, SH2D1A, SIRPG, SIT1, SLA, SLA2, SLAMF1, SLAMF6, SLAMF7, SLFN12L, SNX20, SP140, SPN, ST8SIA4, STAT4, STX11, TAGAP, TARP, TBC1D10C, TBX21, TESPA1, THEMIS, TIFAB, TIGIT, TNFSF13B, TNFSF8, TRA, TRAF3IP3, TRAT1, TRB, UBASH3A, WAS, ZAP70, ZNF80, ZNF831

Column: Table_2.xlsx-THCA-pretty_label_a
Caption: Click here for additional data file
Genes (41): ACAP1, ADAMDEC1, AIM2, AOAH, APBB1IP, APOBEC3D, ARHGAP15, ARHGAP25, ARHGAP30, ARHGAP9, ATP8B4, BATF, BIN2, BTK, BTLA, BTN3A3, C16orf54, CCL4, CCL5, CCR5, CCR7, CD180, CD2, CD226, CD247, CD28, CD37, CD3D, CD3E, CD3G, CD40LG, CD48, CD5, CD53, CD6, CD7, CD79A, CD84, CD8A, CD8B, CD96

Column: Table_2.xlsx-THCA-pretty_label_b
Caption: Click here for additional data file
Genes (127): CARMIL2, CD96, CORO1A, CRTAM, CST7, CTLA4, CXCL10, CXCL11, CXCL13, CXCL9, CXCR3, CXCR6, CYTH4, CYTIP, DOCK2, EOMES, EVI2A, EVI2B, FAM78A, FASLG, FCRL2, FCRL3, FCRL5, FCRLA, FERMT3, FLT3, FYB1, GBP1, GBP5, GFI1, GPR171, GPR174, GPR65, GRAP2, GZMA, GZMH, GZMK, GZMM, HAVCR2, HCLS1, ICOS, IFNG, IKZF1, IL12RB1, IL16, IL2RB, IL2RG, IRF1, IRF8, ITGA4, ITGAL, ITK, JCHAIN, KIF21B, KLHL6, KLRB1, KLRD1, KLRK1, LAG3, LAPTM5, LAX1, LCK, LCP2, LSP1, LY9, MEI1, MPEG1, MYO1F, MZB1, NCKAP1L, NKG7, P2RY10, PARVG, PIK3R5, PLA2G2D, PLEK, POU2F2, PRF1, PSTPIP1, PTPN22, PTPN7, PTPRC, PTPRCAP, PYHIN1, RASAL3, RHOH, RNASE6, RUNX3, SAMD3, SAMSN1, SASH3, SCML4, SH2D1A, SIRPG, SIT1, SLA2, SLAMF1, SLAMF6, SLAMF7, SLAMF8, SLFN12L, SNX20, SP140, SPN, TAGAP, TBX21, TESPA1, TFEC, THEMIS, TIGIT, TMEM156, TNFRSF13B, TNFRSF17, TNFSF13B, TNFSF8, TRAF3IP3, TRAT1, UBASH3A, UBD, VNN2, WAS, WIPF1, XCL1, XCL2, ZAP70, ZBP1, ZNF831

Column: Table_2.xlsx-UCEC-pretty_label_a
Caption: Click here for additional data file
Genes (39): ACAP1, AGAP2, AIF1, APBB1IP, APOL3, ARHGAP15, ARHGAP25, ARHGAP30, ARHGAP9, ARHGEF6, BATF, BIN2, BTK, CCL19, CCL4, CCL5, CCR2, CCR5, CCR7, CD2, CD247, CD27, CD28, CD300LF, CD37, CD3D, CD3E, CD3G, CD4, CD48, CD5, CD52, CD53, CD6, CD7, CD79A, CD8A, CD96, JAML

Column: Table_2.xlsx-UCEC-pretty_label_b
Caption: Click here for additional data file
Genes (142): CD96, CLEC2B, CLIC2, CORO1A, CSF2RB, CST7, CTLA4, CTSW, CXCL9, CXCR3, CXCR5, CXCR6, CYTH4, CYTIP, DOCK10, DOCK2, DOK2, EVI2A, EVI2B, FAM78A, FASLG, FCMR, FCRL5, FERMT3, FGR, FLI1, FOXP3, FYB1, GAB3, GBP4, GBP5, GFI1, GIMAP1, GIMAP4, GIMAP5, GIMAP6, GIMAP7, GIMAP8, GMFG, GPR171, GPR65, GRAP2, GZMA, GZMH, GZMK, GZMM, HAVCR2, ICOS, IGSF6, IKZF1, IL10RA, IL12RB1, IL16, IL21R, IL2RB, IL2RG, IRAG2, IRF4, ITGAL, ITK, JCHAIN, KLHL6, KLRB1, KLRD1, KLRK1, LAIR1, LAPTM5, LAX1, LCK, LCP2, LPXN, LSP1, LY9, LYZ, MEI1, MPEG1, MS4A1, MS4A6A, MYO1F, MYO1G, MZB1, NCKAP1L, NKG7, NLRC3, P2RY13, P2RY8, PDCD1, PIK3R5, PLA2G2D, PLEK, POU2AF1, PPP1R16B, PRF1, PRKCB, PSTPIP1, PTPN22, PTPN7, PTPRC, PTPRCAP, PYHIN1, RASAL3, RASSF5, RCSD1, RHOH, S1PR4, SAMD3, SAMSN1, SASH3, SELL, SELPLG, SH2D1A, SIRPG, SIT1, SLA, SLA2, SLAMF1, SLAMF6, SLAMF7, SLAMF8, SNX20, SP140, SPN, STAT4, STX11, TAGAP, TARP, TBX21, TESPA1, TFEC, THEMIS, TIGIT, TMC8, TNFRSF17, TNFSF13B, TRAF1, TRAF3IP3, UBASH3A, WAS, WIPF1, ZAP70, ZNF683, ZNF831

Column: Table_4.xlsx-LGG-Query
Caption: Click here for additional data file
Genes (226): ABCC3, ACAP1, ADA2, ADGRE1, ADGRE2, ADPRH, ALPK1, ANO9, ANXA1, ANXA2, APOBEC3C, APOBEC3D, APOBEC3F, APOBEC3G, APOL1, ATP2A3, B2M, BATF, C16orf54, C1R, C1RL, C1S, CALHM6, CARD16, CASP1, CASP4, CASP8, CAST, CCL5, CCR2, CCR4, CCR5, CCR7, CD2, CD247, CD28, CD3D, CD3E, CD3G, CD40LG, CD48, CD5, CD52, CD6, CD7, CD74, CD79B, CD80, CD8A, CD96, CFB, CFH, CFI, CHI3L1, CIITA, CISH, CLEC12A, CLIC1, CRTAM, CSF2RB, CST7, CSTA, CTSC, CTSS, CTSW, CTSZ, CXCL10, CXCL11, CXCL9, CXCR3, CXCR6, CYTIP, DAPP1, DENND2D, DOK2, DOK3, DPYD, EMILIN2, EMP3, EOMES, EPHA1, EPSTI1, FAM20A, FASLG, FCGR2A, FCGR2B, FCGR2C, FCGR3A, FCRL6, FGL2, FSTL1, GAPT, GBP1, GBP5, GFI1, GIMAP2, GPR141, GPR171, GPR174, GPR18, GPR65, GPR82, GRAP2, GZMA, GZMH, GZMK, HLA-B, HLA-DMA, HLA-DMB, HLA-DOA, HLA-DPA1, HLA-DPB1, HLA-DQA1, HLA-DQA2, HLA-DQB2, HLA-DRA, HLA-DRB1, HLA-E, HLA-F, HSH2D, ICOS, IDO1, IFI30, IFNGR2, IKZF3, IL15, IL2RB, IL2RG, IL7R, IQGAP1, ISG20, ITGAL, ITGB7, ITK, JAML, KLHDC7B, KLRB1, KLRD1, KYNU, LCK, LCP2, LILRB3, LSP1, LTB, LTBR, LY9, LY96, LYN, LYZ, MACC1, MCUB, MSN, MSR1, MX2, MYL12A, MYO1G, MYOF, NIBAN1, NKG7, OAS2, P2RY10, PARP15, PARP9, PDCD1, PLAU, PLAUR, PLBD1, PLSCR1, PRF1, PTGER2, PTGER4, PTPN22, PTPN7, PTPRC, PYHIN1, RAB27A, RAB38, RAC2, RHOH, RNF135, RUNX3, S100A11, S100A4, SAMD3, SCML4, SCPEP1, SERPINA1, SERPINB1, SERPING1, SH2D1A, SH2D2A, SIRPG, SIT1, SKAP1, SLA2, SLAMF1, SLAMF6, SLAMF7, SLAMF8, SLC66A3, SP100, SP140, SP140L, SQOR, ST8SIA4, TBC1D10C, TBX21, TES, TIFA, TIMP1, TLR8, TMEM154, TMEM71, TNFAIP3, TNFAIP8, TNFSF14, TRAT1, TRIM38, TXK, TYMP, UBASH3A, VNN2, XCL1, XCL2, ZAP70, ZNF683

Column: Table_4.xlsx-SKCM-Query
Caption: Click here for additional data file
Genes (397): ABI3, ACAP1, ADA2, ADAMDEC1, ADGRG5, ADORA2A, AGAP2, AIF1, AKAP5, AKNA, ALOX5, AOAH, APBB1IP, APOBR, APOL1, APOL3, APOL4, APOL6, ARHGAP25, ARHGAP30, ARHGAP9, ARL11, ARRDC5, ASCL2, BANK1, BCL11B, BCL2L14, BIN2, BLK, BTLA, C11orf21, C16orf54, C1QA, C1QB, C1QC, C1orf162, CALHM6, CARD11, CARMIL2, CCDC69, CCDC88B, CCL4, CCL4L2, CCL5, CCR2, CCR3, CCR4, CCR5, CCR7, CCR8, CCRL2, CD2, CD200R1, CD244, CD247, CD27, CD300LF, CD37, CD38, CD3D, CD3E, CD3G, CD4, CD40LG, CD48, CD5, CD52, CD53, CD6, CD69, CD7, CD72, CD74, CD79A, CD80, CD84, CD86, CD8A, CD8B, CD96, CEACAM21, CIITA, CLEC4E, CNR2, CORO1A, CRTAM, CSF2RB, CSF3R, CST7, CTLA4, CTSS, CTSW, CXCL10, CXCL11, CXCL13, CXCL9, CXCR3, CXCR5, CXCR6, CYBB, CYTH4, CYTIP, DCANP1, DENND1C, DOCK2, DOK2, DPEP2, DTHD1, EBI3, ELAPOR1, EPSTI1, ETV7, EVI2B, FASLG, FCGR1A, FCGR3A, FCRL1, FCRL3, FCRL6, FFAR4, FGD2, FGD3, FGR, FLT3, FLT3LG, FMNL1, FOXP3, FPR3, FUT7, GAB3, GBP1, GBP2, GBP4, GBP5, GCH1, GCSAM, GHRL, GIMAP1, GIMAP4, GIMAP5, GIMAP6, GIMAP7, GIMAP8, GMFG, GNGT2, GNLY, GPA33, GPBAR1, GPR132, GPR171, GPR174, GPR18, GPR65, GZMA, GZMB, GZMH, GZMK, HAVCR2, HCLS1, HCST, HEATR9, HLA-B, HLA-DMA, HLA-DMB, HLA-DOA, HLA-DOB, HLA-DPA1, HLA-DPB1, HLA-DQA1, HLA-DQA2, HLA-DQB1, HLA-DRA, HLA-DRB1, HLA-F, HSH2D, ICOS, IDO1, IFI30, IFNG, IKZF1, IKZF3, IL10RA, IL12RB1, IL15, IL15RA, IL18BP, IL18RAP, IL21R, IL27, IL2RB, IL2RG, IL32, IL7R, INPP5D, INSL3, IPCEF1, IRAG2, IRF1, IRF8, ITGAD, ITGAL, ITGB2, ITK, JAKMIP1, JAML, JCHAIN, KCNA3, KIR2DL4, KIR3DL1, KIR3DL2, KLHDC7B, KLRB1, KLRC1, KLRD1, KLRK1, LAG3, LAIR1, LAIR2, LAPTM5, LAT2, LAX1, LCK, LCP1, LGALS2, LILRA4, LILRB1, LILRB2, LILRB4, LSP1, LTA, LTB, LY86, LY9, LYZ, MAP4K1, MEI1, MNDA, MPEG1, MS4A1, MS4A6A, MYO1F, MYO1G, NCF1, NCF4, NCKAP1L, NCR3, NEURL3, NFAM1, NIBAN3, NKG7, NLRC3, NLRC5, NUGGC, OTULINL, P2RY10, P2RY13, P2RY8, PARP14, PARP15, PARVG, PATL2, PCED1B, PDCD1, PDCD1LG2, PIK3CG, PIK3R5, PLA2G2D, PLAAT4, PLAC8, PLD4, PLEK, PNOC, POU2AF1, PRDM8, PRF1, PRKCQ, PSMB9, PSTPIP1, PTGDR, PTGER4, PTK2B, PTPN22, PTPN6, PTPN7, PTPRC, PTPRCAP, PVRIG, PYHIN1, RAB37, RAC2, RASAL3, RASGRP2, RASSF5, RCSD1, RGL4, RHOH, RNASE6, RTP5, RUFY4, S1PR4, SAMD3, SASH3, SECTM1, SELL, SELPLG, SEPTIN1, SH2D1A, SHISAL2A, SIGLEC1, SIGLEC10, SIGLEC8, SIRPG, SIT1, SLA, SLA2, SLAMF1, SLAMF6, SLAMF7, SLAMF8, SLC12A3, SLC7A7, SLC8A1, SLFN12L, SMIM43, SNAI3, SNX20, SOCS1, SP140, SPI1, SPIB, SPN, SPNS3, SPOCK2, SSTR3, STAC3, STAP1, STAT1, STAT4, SUSD3, SYTL3, TAGAP, TAP1, TARP, TASL, TBC1D10C, TBX21, TCL1A, TESPA1, TFEC, THEMIS, TIFAB, TIGIT, TIMD4, TIPE2, TLR10, TLR7, TLR8, TMC8, TMEM150B, TMEM156, TMIGD2, TMPRSS3, TNFAIP8, TNFRSF13B, TNFRSF17, TNFRSF1B, TNFRSF8, TNFRSF9, TNFSF8, TNIP3, TOGARAM2, TOX, TOX2, TRAF3IP3, TRAT1, TRIM21, TRIM22, TTC24, TYROBP, UBASH3A, UBD, UBE2L6, VAV1, VNN2, WAS, WDFY4, XCL1, XCL2, XCR1, ZAP70, ZBED2, ZBP1, ZBTB32, ZC3H12D, ZNF683, ZNF80, ZNF831

Column: Table_4.xlsx-ACC-Query
Caption: Click here for additional data file
Genes (76): AOAH, APBB1IP, ARHGAP30, BTK, CCR7, CD2, CD247, CD37, CD3E, CD69, CD96, CDK14, CELF2, CLEC7A, CSF1, CXCR3, CXCR6, CYBB, DPYD, DSC2, ENOX2, EVI2B, FGD2, FGL2, FYB1, GBP5, GPR34, GPR65, GRAP2, GZMK, IGSF6, IKZF1, IL10RA, IL16, IPCEF1, IRF5, IRF8, ITGAL, ITGB2, ITK, KLRD1, LAIR1, LCP2, LPXN, MARCHF1, MS4A7, MSN, NCKAP1L, NUGGC, P2RY13, PARVG, PIK3AP1, PIP4K2A, PLEK, PTPRC, PYHIN1, RAP2B, RCSD1, RGS18, SAMSN1, SASH3, SH2D1A, SLAMF1, SLAMF6, SLCO2B1, SPN, STARD5, TFEC, THEMIS, TIGIT, TLR7, TLR8, TNFSF8, TRAF3IP3, VAV1, ZNF831

Column: fonc-11-634617.nxml--Gene_markers
Caption: ( Table 2 ). Further re-examination using the GEPIA2 database revealed consistent results ( **Table 3**)  Correlation analysis between CD96 and markers of CD8+ T cell, general T cell, DC, Th1, and Treg in GEPIA2CD8ACD8BCD3DCD3ECD2CD66b (CEACAM8)CD11b (ITGAM)CCR7HLA-DPB1HLA-DQB1HLA-DRAHLA-DPA1TBX21STAT4STAT1IFN-γ (IFNG)TNF-α (TNF)FOXP3CCR8STAT5BPD-1 (PDCD1)CTLA4LAG3TIM-3 (HAVCR2)GZMB
Genes (45): BCL6, CCL2, CCR7, CCR8, CD163, CD19, CD2, CD3D, CD3E, CD68, CD79A, CD86, CD8A, CD8B, CEACAM8, CTLA4, FOXP3, GATA3, GZMB, HLA-DPA1, HLA-DPB1, HLA-DQB1, HLA-DRA, IL10, IL13, IL17A, IL21, IRF5, KIR2DL1, KIR2DL3, KIR2DL4, KIR2DS4, KIR3DL1, KIR3DL2, KIR3DL3, LAG3, MS4A4A, STAT1, STAT3, STAT4, STAT5A, STAT5B, STAT6, TBX21, VSIG4

Column: fonc-11-634617.nxml--Markers
Genes (19): CCR7, CCR8, CD2, CD3D, CD3E, CD8A, CD8B, CTLA4, FOXP3, GZMB, HLA-DPA1, HLA-DPB1, HLA-DQB1, HLA-DRA, LAG3, STAT1, STAT4, STAT5B, TBX21
